Gene lists read by software from the paper's tables and supplementary files (Rummagene). Names were converted to human gene symbols, whatever the organism studied; row order is not kept.

Genes (6): CD34, CDH5, MCAM, PECAM1, PTPRC, THY1
Column: 13048_2025_Article_1775.nxml-Table_1-Markers

Paper: PMC12487478
